Paper: PMC8149829
Gene lists read by software from the paper's tables and supplementary files (Rummagene). Names were converted to human gene symbols, whatever the organism studied; row order is not kept.

Column: 41467_2021_23397_MOESM20_ESM.xlsx-Sheet_1-Ensembl_ID; 41467_2021_23397_MOESM20_ESM.xlsx-Sheet_1-Gene_name
Caption: fact, among the genes associated with hswEgE (153 hswEgE in 134 genes, Supplementary Data **18**)  Supplementary Data 18
Genes (91): ADAM18, ADAMTS12, ADGRL2, AFG1L, AK5, AKAP6, ANKS1B, ARB2A, ARHGEF28, ARL15, ASTN2, CACNA1D, CACNA1E, CACNA2D1, CACNB2, CADM2, CADPS, CADPS2, CCDC102B, CEP112, CFTR, CLDN16, CLVS1, COL23A1, COMMD10, CPLX4, CRISP2, CSMD3, CTNNA3, CYP39A1, DCDC2C, DLG2, DPYD, DTNA, EGLN3, EIF3E, ERBB4, ERC2, FHOD3, FOXP2, FRAS1, GNGT1, HDAC4, IGSF21, KCNH7, KIF6, KIRREL3, KSR2, LRMDA, LRRC4C, LYPD6B, MDFIC2, MEIS2, MFAP3L, MNDA, NAV3, NPAS3, NTM, NXPH1, OPCML, PALMD, PARD3, PCDH15, PHF21B, PLA2R1, PLXDC2, PRSS12, PTPN13, RNF180, ROBO1, SDK1, SEMA5A, SGCD, SH3RF3, SHANK2, SLC35F3, SLC40A1, SMOC2, SORCS3, SPOCK1, TBX15, TBXT, TENM2, TMEM132B, TMEM132C, TNIK, TSNARE1, VPS13C, WDR72, WWC2, ZNF407
